Paper: PMC11297082
Gene lists read by software from the paper's tables and supplementary files (Rummagene). Names were converted to human gene symbols, whatever the organism studied; row order is not kept.

Column: 128_2024_Article_3933.nxml-Table_1-SampleCode
Genes (18): RPS16, RPS17, RPS18, RPS24, RPS26, RPS13, RPS20, RPS15, RPS28, C2, RPS27, RPS25, C3, RPS5, RPS19, RPS21, PSMD1, RPS23
